Paper: PMC11721592
Source: Rummagene, which extracts columns of genes from supplementary tables. Genes are given as human symbols even where the study used another organism, and not in the table's order.

Column: 13073_2024_Article_1419.nxml-Table_1-Gene
Genes (11): PHF6 KANSL1 EHMT1 UBE2A KMT2D SMC3 EP300 ZNF711 NSD1 SMARCA2 KMT2A

Column: 13073_2024_1419_MOESM1_ESM.xlsx-Table_S1-gene
Genes (12): KANSL1 ZNF711 SMARCA2 SMC3 PHF6 UBE2A KMT2D EP300 ATRX EHMT1 KMT2A NSD1

Column: 13073_2024_1419_MOESM6_ESM.xlsx-A_-_SVM_Confidence_Score-Unnamed_0
Genes (19): KAT6B UBE2A CHD2 SETD1B PHF6 H1-4 DNMT3A KMT5B KMT2A CHD8 DNMT1 DNMT3B ATRX CREBBP SRCAP ZNF711 KANSL1 BRWD3 SMS
